Gene lists read by software from the paper's tables and supplementary files (Rummagene). Names were converted to human gene symbols, whatever the organism studied; row order is not kept.

Genes (145): COL8A2 OAS1 RRM2 PLA2G4C CAVIN1 KIF4A IFI6 RND1 CRYBB1 VSIG10 TRIP13 PLSCR4 CAV2 PARP10 SYNPO2 VLDLR SKA1 GPRC5C SLC67A1 TRIM21 SLCO2B1 RD3L DDX60 IFI35 TGM2 HFE CSF1 GPR88 LY6E BAMBI CXCL10 SLC25A10 FGFR4 SPOCD1 COL4A1 C16orf95 MICALL2 C2 C9orf152 GBP1 PERP PMM2 GBP4 TIMP3 RETN TMEM54 SLC2A14 IFITM3 BICDL2 SERPING1 CDCA5 CMPK2 HJURP PIPOX CYB561 ZDHHC12 BUB1 EXO1 NRL NUDT14 CXCL9 SKA3 IFIT2 CCNA1 APOBEC3B FRMD7 UBE2L6 CRACDL TMEM119 GAS6 AK4 C1QC OR2W3 MYBL2 CTSG APOL6 TIMM10 PIERCE2 GATA1 SMTNL1 OAS3 ISOC2 GBP6 DHX58 FXYD6 MX1 H2BC5 CRYM E2F1 CDCP1 RTP4 CDC25A H4C9 DTX1 DDO FGF13 CDC45 ACVRL1 BATF2 TROAP KIF18B AKR1C8 HPN SPDYC PVALB OAS2 PDZK1IP1 APOL1 ACOT1 FBXO6 GBP5 FSTL4 GGT5 ADCY3 SPC25 TRPM4 KIFC1 LGALS9C LGALS9B CD209 CDC20 GPR146 STK33 SIRAL2 DSP C1QB A4GNT E2F8 ADAMDEC1 OR52B4 BIRC5 HSBP1L1 VEPH1 CHST13 ETV7 RASL11A NRN1 MAJIN TMEM17 HASPIN MMP25 KLHDC8B MYL4 REEP1 EPSTI1
Column: 43856_2022_83_MOESM5_ESM.xlsx-comparison_to_166_genes-Unnamed_0; 43856_2022_83_MOESM5_ESM.xlsx-comparison_to_166_genes-Unnamed_7; 43856_2022_83_MOESM5_ESM.xlsx-comparison_to_166_genes-Unnamed_14; 43856_2022_83_MOESM6_ESM.xlsx-comparison_to_166_genes-Unnamed_0; 43856_2022_83_MOESM6_ESM.xlsx-comparison_to_166_genes-Unnamed_7; and 2 more
Caption: attracted our attention as mutations (haplotypes) protective from severe COVID-19 had been identified in OAS1**3**  Supplementary Data 3

Genes (411): NEFM GZMH ADGRG6 ENTPD2 ENAM WNT10B CAMK4 HASPIN KLRC4-KLRK1 GLT8D2 FAM169A FCMR THEMIS CXCL10 ADORA2A MFAP4 CD1B IL33R LOX ACVRL1 CYP2B6 DIXDC1 IER3 HOOK1 IL7R FHOD3 BATF2 CCR8 CSF1 USP51 BAMBI MMP25 CD28 C1QB PARD3B MYL4 VSIG10 AK4 FRMD4B EFNA5 SAMD12 OAS2 SYTL2 RRAS2 ENPP5 GBP1 MORC4 ZC3H12B PDZK1IP1 CDCP1 CDC20 SCN3A KIF5A NRL FCER2 RRM2 H4C9 IFI35 SYNPO2 PTGS2 ASIC1 TMEM45A RANGRF RUBCNL GOLGA6L4 GPM6B XKRX TRIP13 NCALD TMEM178B LIX1 EXO1 GAS6 ZNF682 KIAA1671 GPRC5C MAP9 UBE2L6 IFITM3 MYBL1 AMOT LGALS9C STK33 HCRTR1 ZNF571 KLRC2 C2 PEX11G RXFP2 SLC38A11 UTS2 TMEM54 FRMPD3 CYB561 MID2 CD96 CD2 ACOT1 ARHGEF28 ADGRB2 PIERCE2 MICALL2 SLC67A1 NRN1 SLC16A10 TTC24 DTX1 SPOCK2 PPP2R2B HEATR9 SMPD3 ISOC2 ZNF208 NT5E SPC25 PLCL1 RASL11A KLRG1 FLT1 CNTNAP2 CDC45 S1PR5 RIPK4 ST8SIA1 FGF13 MOXD1 ZDHHC12 GPR146 PLSCR4 PERP C9orf152 ADAMTS10 PARD6B TMEM8B CD300LD H2BC5 KCNA6 RORA KCNH1 SGSM1 COL8A2 ZNF540 CRYBB1 TIAM2 FSTL4 GALNT5 CFAP57 TRPM4 VLDLR PMEPA1 CD209 NECTIN3 RETN HPN SLC2A14 OR52B4 RBFOX2 CORIN KIF4A PLAU OCLN CFH DOK6 ZNF90 PVALB PZP DDX60 E2F8 ARL10 CAVIN1 HLF CD69 FHIP1A VN1R1 EML6 MAJIN TIMM10 CRYM TPRG1 DSEL REEP1 TROAP UAP1L1 GPR171 ZNF793 E2F1 NR3C2 FGF9 NUP210L CYP2A7 KIF21A CXCL9 GNLY LGALS9B C14orf132 GOLGA8B GBP5 CLEC12A ZNF250 ABCA6 RGS1 COL4A1 TERB2 FGFR4 GPR82 TGFBR3 TAS2R4 A4GNT TKTL1 BSN EPGN TAS2R31 DPY19L2 TAS2R10 TMEM119 SPOCD1 TTC16 SLFN12L HPCAL4 NUAK1 BFSP1 GBP6 PROZ RND1 KLRK1 CDCA5 MYO6 MX1 FAT4 FLT4 SPDYC RAB9B NMUR1 KLHDC8B TTC9 RTP4 CATSPERB SKA3 CLEC12B APOL1 TEAD2 ALB SIRAL2 TNF NELL2 TBX21 PLA2G4C PMM2 CRPPA FOXC1 EGR1 SAXO5 BIRC5 ZNF285 DSP GCNT4 THEM5 HS3ST1 CAV2 DUSP8 AXIN2 GBP4 CCL4 DUSP2 TMEM17 C16orf96 IL21R ZFP2 ZNF573 DDO AUTS2 JAKMIP2 AKR1C8 CD200 C1QC CAPN14 TRIM21 ZNF704 ELAPOR2 KLF12 UNC45B HJURP SAMD3 SDK2 CRACDL ADCY3 VEPH1 PARP10 KLRB1 C17orf100 ELOVL4 DUOX1 OR2W3 PIPOX TC2N INPP4B KIFC1 CD1E EPSTI1 SLCO2B1 BOLL IFIT2 KCNH8 FCRL6 ENPP3 CD8A PTPN13 ADAMDEC1 NFATC2 ZNF599 ENAH FRMD7 ITK SKA1 MTMR8 EOMES OAS3 MCF2L2 ENPP1 CCDC136 SERPING1 DCLK2 SLC14A1 LY6E CCNA1 PDZD4 KCNA3 GPR88 PHLDB2 APOBEC3B ZNF229 KLF14 ZNF697 KANTR SHROOM4 CTSG ZNF708 ETV7 PRKDC CNN3 KLRD1 GARNL3 CMPK2 GPA33 HSPA1B PTCH1 NSG1 KIF18B CD8B RASA4B TUB CCDC141 ZNF157 RAB11FIP5 CFAP210 NINL CHST13 LRGUK UGT2B28 NAP1L2 NRCAM PYHIN1 GATA1 RASA4 BUB1 CAMK2N1 TIMP3 SLAMF6 TLE2 GSTM2 ZBED2 OAS1 IL4 TGM2 FBXO6 PDE7B HSBP1L1 DHX58 COLGALT2 OR5K2 DLG3 SMTNL1 FXYD6 PLXDC1 DEPDC7 MYBL2 RASGRF2 GGT5 CYP11B1 FASLG COL6A2 GPRASP1 ATOH8 TCL1A C16orf95 IFI6 IL24 SLC25A10 IGFBP3 CDC25A APOL6 EGR3 RD3L NUDT14 RORC JAKMIP1 HFE SH2D4A BICDL2 TSPYL5 ZNF681
Column: 43856_2022_83_MOESM4_ESM.xlsx-pvalue_0_05_2_fold_change-Gene
Caption: we analyzed the transcriptomes at approximately day 10 after the first symptomology (Supplementary Data **2**)  Supplementary Data 2

Genes (7): CD8A IL7R PTGS2 CD28 CD2 CCL4 NFATC2
Column: 43856_2022_83_MOESM4_ESM.xlsx-GSEA-unvaccine_vaccine-Unnamed_10
Caption: we analyzed the transcriptomes at approximately day 10 after the first symptomology (Supplementary Data **2**)  Supplementary Data 2

Genes (6): PTGS2 IL7R CD8B CD28 FCER2 IL4
Column: 43856_2022_83_MOESM4_ESM.xlsx-GSEA-unvaccine_vaccine-Unnamed_11
Caption: we analyzed the transcriptomes at approximately day 10 after the first symptomology (Supplementary Data **2**)  Supplementary Data 2

Genes (6): RORA IL24 ITK CD96 EOMES PLAU
Column: 43856_2022_83_MOESM4_ESM.xlsx-GSEA-unvaccine_vaccine-Unnamed_12
Caption: we analyzed the transcriptomes at approximately day 10 after the first symptomology (Supplementary Data **2**)  Supplementary Data 2

Genes (6): RORC IL21R CCL4 CD8B ITK CD69
Column: 43856_2022_83_MOESM4_ESM.xlsx-GSEA-unvaccine_vaccine-Unnamed_13
Caption: we analyzed the transcriptomes at approximately day 10 after the first symptomology (Supplementary Data **2**)  Supplementary Data 2

Genes (393): CCL3L1 HYAL4 SUMF2 CD38 CXADR PNPT1 EPSTI1 SH2B3 ITGA6 DPP7 CCDC80 BACH1 IL12B HCLS1 STAT3 FAM3B LILRA5 SDC4 PDYN LRIG1 CLEC4C CMPK2 PARP12 NFKBIA NKG7 HERC6 VEGFA GIMAP7 PARP9 ANGPT1 KLHDC7B SALL4 CRTAM CD8A UBE2L6 SIGLEC1 GAREM1 IL6 CXCL10 NPTXR OASL ARHGEF19 IFIT1 CD4 STAR STAT2 PLSCR1 ACOD1 KIR2DL4 IRF8 ANGPTL1 IRF1 OAS1 IGF1 CD96 RSPH1 CD7 TINCR CKAP4 TEK CLIC3 NEXN SAMD3 IFITM3 SLAMF7 C1orf226 ZBTB16 BMP8B TYRO3 CD2AP ITM2A HGF KIR3DL1 SMIM17 SIT1 IDH3B FCRL6 SERPING1 CTSO HMOX1 IL7 NPDC1 ADA HSD11B1 DAPP1 KIR2DS4 IFT70A FCGR3B BAG6 NME2 TMSB4X CD40 PRKCQ QNG1 CDKN1C OTOA APEX1 JUND HTR2A PRDX5 ROR1 TREM1 GRAP2 CDH2 CD247 PVRIG PSIP1 KLRB1 IRF9 DNAH9 PCYOX1 PRKCH CCL4 APLP1 IL12A IRF7 ANXA11 GZMA IL2RB LRP11 PIK3AP1 PRF1 TYMP TANK CANT1 KCNC1 TRIM22 ENTPD5 ANXA4 ANKRD22 HNMT IL1B FCRL1 DDC DTNA RAD51 CNIH3 DCTN1 RORA CFB CLEC5A AREG TRIM50 ZNF704 LAYN DIABLO MX1 CLEC7A BCL2L14 MAP3K8 CD27 LGALS3BP TNFRSF4 SLC28A1 MEP1B FILIP1 PLEKHF1 FOSL1 EGLN1 PGF IFI30 KLRF1 METRNL DDX60 ALDH8A1 ING3 THOP1 ADGRG2 EIF4G1 PRKCZ KLRD1 IFIT3 VWA3B MGMT FKBP4 RTP4 IL31RA ICAM1 TRPM8 HERC5 IFI6 NADK LYZL6 MYBL1 CXCL13 RGL1 GBP6 NYAP2 POPDC1 ZNF160 XAF1 CD5 SH2D1A CD274 JUN USP8 CLEC6A ACP6 ARL4C RHBDL3 IRAK1 CNTNAP2 FOSL2 PPP1R2 LIPM A1CF ANGPTL7 CXCL8 PRDX1 CDH5 FCGR1A LAMP3 NOMO1 NUDT16L1 LAG3 ZNF93 S1PR5 TMEM70 VCAN ICOSLG WSCD1 RTL8B SIGLEC6 MCFD2 PILRB HEXIM1 CLMP SH2D2A ABCA12 MILR1 STAT1 PAG1 CD244 EDAR PDCD1LG2 GNLY SLC26A5 TNF TNFSF12 GHRL DFFA IFI44L CD83 EGF NTRK3 OAS2 SEMA3F TRIM21 KIR2DL3 DUSP5 TSHB CCL23 RIGI CASP8 OAS3 PARP14 UCHL1 ITGA8 IDO1 LILRB4 TRIM5 CARD11 COMT ALDH1A1 FRAS1 ADGRE2 CXCL11 REG4 CRKL CCL2 DDX60L CLEC4D CYP1A2 TBX21 MX2 SAMD9 SPRY2 GLB1 GZMH KIR2DL1 FBXW10B PRTG CCL8 NLRC3 IL12RB1 KLRC1 TNFSF10 FBP1 EOMES TGFB1 HBE1 SMPD2 IL18 CDHR5 PCARE GZMB IFIH1 XCL1 CASR ZNF320 C4BPB FGFBP2 PHKA1 CST7 PPP1R9B TDRD7 CCL5 STAT4 SERPINB6 ZNF568 DCBLD2 WARS1 RFX4 RPS6KA3 TNFRSF9 CCL20 CD40LG FAM3C ISG15 PDCD1 IFI27 C3AR1 SSC4D SAMD9L ITM2B GALNT3 HECA ALDOB TGFBR3 ITK RAP2B CD164 CLEC4G CCL3 APOL4 NCKAP5 FBXO6 VEGFC IFI44 TAOK3 ETS1 TRIP13 CTSW GBP1 XCL2 ENO2 GLP2R TARP EIF2AK2 ATF3 ZAP70 KSR2 TMEM156 CA13 NCR1 ADAMTS3 IL5 ANGPT2 MARCKS PRDX3 PDGFB TRAF2 BTN3A2 PLXNA4 CCL7 PTGDR HTR4 CXCL5 TLR7 FAM186A DHX58 TNFSF14 FASLG IL18RAP KLRK1 CD1C WDR87 KCTD7 QDPR SNAP23 IL10 GZMM HDGF CXCL1 CDK6 TNFRSF12A RNASE3 HOPX FOSB IFIT2 RSAD2 CXCL9 CHRDL2
Column: 43856_2022_83_MOESM4_ESM.xlsx-comparison_to_vaccine_data-Gene
Caption: we analyzed the transcriptomes at approximately day 10 after the first symptomology (Supplementary Data **2**)  Supplementary Data 2

Genes (210): ANXA10 PLEKHF1 SPATS2L SEPTIN4 GREM2 PLEKHA5 RUFY4 BTN2A2 FOLR3 OAS1 PDE9A YPEL4 LIMCH1 C1QB GBP1 OSBP2 VSIG4 TEK SLC25A18 FFAR3 OAS2 FERMT2 MFSD2A IFI27 CIMAP1B LSMEM2 GIMAP4 CACNA1A ETV7 DDX60 MAP1A SIGLEC1 FREM1 TMEM150B IFIH1 PLCL1 ITGA2B ANKRD22 RSAD2 GBP3 SH2D1B RGL1 IFI44 APOL4 CCM2L HESX1 ATF3 EIF2AK2 ST8SIA1 DHX58 IFITM3 FAAH2 S1PR3 SMTNL1 PTGDR2 AKR1C3 SEMG1 GCSAML GBP5 SERPING1 PROS1 PARP10 GBP4 DNAI4 XK MOV10 TIMM10 MX1 IL23A IFI6 CMPK2 TAFA2 IFIT2 IL17RE BTN1A1 PRSS36 SOX13 AGRN ISG15 NKX3-1 RIGI C1QC AOC1 ALAS2 TRAFD1 MCOLN3 NAV2 DCLK3 FIGN EPHB2 IFI44L CXCL5 PKIB EPOP IRF7 TRIM22 SIGLEC12 APOL6 UBQLNL PRKG1 BATF2 ITGB3 SLC4A1 JUP ASTN2 CAV2 ZNF684 GSG1L H3C4 UBE2L6 BBOF1 NUP62CL FCER1A CDHR5 HRH4 TMEM158 PROM1 ANKRD18A ARVCF ICOS SAMD9L FAP TNFAIP6 TMEM255B LAP3 TMEM17 TCN2 MT2A XAF1 MT1X PRH2 FBN1 CACNG8 SPOCD1 OAS3 H4C4 OASL AXL DUSP4 PARP14 FBXO6 IFI35 TMEM51 UTS2 C1QA TRIM6 SNCA ITGB8 C1orf105 DZIP1L BEX1 USP18 TAS2R30 SLC16A10 RTP4 HERC5 FSIP2 OR2W3 SAMD9 PSD2 GNA14 MS4A2 CCDC3 ZCCHC2 HDC MST1R IFIT5 HELZ2 HSPA1B ZNF610 TMEM191C CXCL10 ITGB4 ADAMTS1 IFIT1 MT1F LGALS3BP DYNLT5 OTOF EPSTI1 PRL C2 IFIT3 RND2 PCSK6 PARP12 HERC6 XKRX RFX8 VWCE CA12 SCRG1 STAT2 TRHDE MS4A3 TGM3 LY6E LAMP3 KLHDC7B FASLG PLOD2 KIR2DL4 CXCL9 GPR146 PLAU AMPH H2BC18 OSBPL5 KCNJ6 COL6A2
Column: 43856_2022_83_MOESM6_ESM.xlsx-1st_2nd-Gene
Caption: Fig. 1. The induction of the OAS1 gene was transient, and levels decreased by ~9**4**  Supplementary Data 4

Genes (794): GADD45A TCN1 RNASE1 CACTIN GADD45GIP1 IER3 IGF1 MPND GRIN2C FBXL14 IL1R1 SLC35B2 ZFYVE28 SYT15 SPATA2L LTBP3 ORM1 ISG15 DZIP1L GSG1L TREX2 RGS16 SLC28A3 LIFR PLCD3 LCK ZNF408 RIN1 WNT5B SACK1G POLD1 C8G INTS1 MYLK3 PACSIN1 PEMT ADGB IRF2BPL ANKRD18A PCNX3 SHCBP1 HJURP LAT CAPN13 PLCH2 HNRNPH2 RNF122 LPO LYVE1 VPS51 SEMA4C ZNF608 GPR162 CPA3 ROBO3 SH3PXD2B KRTAP5-1 PRMT2IP XKR6 CD320 GP9 ELOVL3 COL6A2 BCL2L15 NFKBIE INHBC CCL5 THBD ARHGDIA LIME1 IDI1 TPBGL LMTK3 HBA1 MAK PCLAF PDE6G SMARCD3 NPL POLRMT SLC6A8 MDK BEX1 ARHGEF40 ZNF354A NTRK1 DGCR6L RND1 GPR141 SLC22A1 ERLIN1 RAI2 IFIH1 CIB2 SPINDOC SH2D2A MICOS13 DUSP2 SPOCK2 CCNA2 LMF1 BRAT1 H4C16 DRAP1 RRM2 TMEM45A SDS SMPD3 SRPK1 TOB1 C19orf25 COPE SLC25A22 NSUN7 CFAP54 FSCN1 RUNX3 KCNMA1 S100P RPL35 ABCA13 MYBPC1 TMEM253 STMN3 PPARGC1A MAB21L3 OOSP1 LIMK1 KIF2C CDCA3 ADGRG5 CIMAP1B OSBPL5 EFNA1 P2RX5 SCRIB GZMB P2RY14 FOLR2 IRF1 TGM5 SIGIRR DMC1 SDF4 RPL36 SPDYA ST6GALNAC3 TCOF1 LIPN C19orf84 TMEM52B MS4A2 SMAD7 GPRC5D RAB36 SLC25A39 WEE1 SPINK8 CRTAM CD274 UBE2S FNDC5 GDPD5 ASPH RNF175 TSPOAP1 NR4A3 HDAC11 FUT7 SLC2A5 APRT TMIGD3 ALDH1L2 CARD9 APLP1 GNLY CDKN3 ABCA3 RAI1 COX20 RNF43 SLC39A13 EPB42 KIFC2 NMNAT2 CDK1 H4C5 SCD5 ADORA2A IRF7 CA12 PLXNA3 TAS2R40 FZR1 CYP19A1 RPLP1 LMCD1 ID1 ABHD12B CFAP206 CYP2S1 PTPRCAP ECHDC3 IL1R2 IL17RE FGFRL1 FAM174C CPAMD8 ADAMTS10 WDR83 ATP1A3 OLAH LMF2 RTEL1 RECQL4 KCNN3 SLC12A7 GJB6 GBP5 MMP8 MATK PRR5 CCDC134 ACADS DPEP3 SDK1 H1-10 SOX6 SLC37A3 SHROOM4 DOT1L AP3B2 KIAA0319 CDK5R1 RPS15 SF3A2 PAXX LAG3 FAM177B NOC4L DACH1 TTYH1 GPR22 PPARG CACNA1H OR2B6 OLFM2 GALNT14 CEP170B ZNF512B ANXA3 LRP1 LAMP3 MAN1C1 CHIT1 PLXNA4 CXCL9 PRR29 DUS3L RNF126 PLD4 SLC27A5 SBK1 MCRIP1 ZDHHC12 SESN1 BTNL8 HMGB2 CYYR1 IL18R1 GCH1 ZNF296 CTRL NR1D1 SAP30 ATP2C2 TMEM201 TTC16 SECTM1 C5orf47 PIEZO1 FOS GATA2 MANSC1 MC1R RPS28 CPSF1 TMPRSS6 CEBPD ZDHHC8 PIGQ TPST1 ELOB SPNS2 ATP6V0E2 BST2 CACFD1 RASSF7 GPS1 S100A12 MYL11 FLNA TCEA2 HSD11B1L LSS RHOC TICAM1 IRS2 AHSP RNH1 DLGAP5 SPTBN5 NME3 MED16 NKG7 TUFT1 DVL1 SCARF1 RPL28 DGKQ BCAT1 TRAF4 XCL2 SFN KIF23 KL FASN ADAMTS13 TLE2 LFNG SARDH SH3BP1 FCER1A ADGRB2 RPL18A POLR2L HASPIN CC2D2B SMAP2 ABHD14A TSPAN4 CD7 GBP4 LIM2 ADCK5 ZC3H12A D2HGDH OBSCN P4HA2 CLEC12B DUSP5 PRF1 CKB JCHAIN SELENBP1 C1orf226 HBA2 HBD GCKR MCRIP2 LAIR2 SLC75A1 MGARP RHBDL1 PTGDR2 TPPP3 RPH3A CENPB SKA1 GPR88 E2F8 SLC5A6 TGFBR3 CLEC4E GLDN NINJ1 RNASE2 TMEM161A BHLHE41 PARP3 PTGDS BEST1 TP53I13 CARD11 NLRC4 CAPN10 HPS6 POLQ IFNK FAM89A DHX58 CSF1R H4C8 CD163L1 PIDD1 LTBP4 ZNF230 ZDHHC1 PLK1 MPG FLT3 A2M HTRA1 NHLH1 PLEC DAGLA SLC26A8 MELK NTHL1 ZBTB17 ASB2 FAM156A ZNF628 NEURL1 CA1 UBE2C B3GNT7 SNPH GBP1 TBL3 METRN PLS3 SUCNR1 PLEKHF1 PDZD4 TDRD9 EPCAM SH2D4B ADGRD1 APBA3 KIF14 ACOXL EIF5AL1 CPXM2 PSD SLC18A1 FLT3LG TTYH3 C3orf70 BMX DIAPH3 CDC25C PLBD1 TACSTD2 EGR2 TMT1B SAMD10 PPAN UNC13B KIF27 AIFM3 PPFIA3 DYNLT5 CARMIL3 ENPP3 MMP17 IFIT1B CRIP2 NFIX ADAMTS2 KLRG1 KCTD17 TRAF2 LRRN1 MXD4 PLXNB2 IFITM5 STAT1 INSC P2RY11 DNAAF11 CREG2 FLYWCH1 TMEM150B PTGIR CLCF1 NAV2 LAMB3 CTU2 CAV1 ASPSCR1 MTSS2 PPEF1 MIB2 CCM2L PLPP3 ZCCHC12 TEKTIP1 NXF3 REC8 NECAB1 SLC22A15 RAPSN MBD3 GNAT2 CD5 CRISP2 ETV7 MYB GPSM1 ZNF618 CRACR2B NOS1AP ZFPM1 ARHGEF10L LZTS3 ZNF396 FAAP100 KCNH2 S1PR2 ANO9 LMNTD2 NSG2 YIPF2 TREX1 CELSR2 GNA15 TSHR IL2RB PSMB10 CHRM4 RAC3 ATAD3A ARVCF ZNF703 BMP1 CCDC124 CCDC85C ANGPTL6 ATP13A2 NR4A1 EXOSC5 RABEP2 LTB GNA11 TMEM204 SLC2A6 UPK3A MYOF IL18RAP SPNS3 SLC38A12 OLFM4 VNN1 ZAP70 LSMEM1 DOHH CCDC102A KLHL8 NOXRED1 FAM89B MAST1 DNLZ GRB10 NUF2 CD6 SOFU1 GSTP1 SCRG1 MACIR CDHR5 H2BC5 TRMT61A BIRC5 CHMP3 SAP25 SBF1 CACNA2D2 MAPK8IP2 SLPI FAM174B TNS1 C8orf88 PPP1R16A GLDC IL12B CYP4F22 SLC2A4RG PHPT1 HECW2 CD163 KCNH7 APOL6 XPNPEP2 PRR12 CYP7A1 IGLL5 ACE2 TRPV5 DAAM2 LLGL2 SSBP4 BUB1B MS4A3 MRAS SFRP1 KLLN CRIP1 TLR5 CROCC RPTOR ERG APBB1 GPT EEF2 MAPK11 PTH2R ABCD1 ITGB8 CAPN15 SPPL2B ADM5 BCL9L SAMD15 RAB19 TMEM92 MYO1B ADGRG1 AXL TLR10 SLC22A14 SERPINA9 MED15 KATNBL1 HTRA4 HIVEP3 PDGFRB DHRS3 HDC CCDC150 BIN1 ZBTB42 BEND7 WDR90 MAOA NUCB1 DPP7 TTC9B ACY3 MAMDC4 TLE5 DUSP1 NDUFA11 CYB561 MVD GGH ABCC11 RETN FKBP5 HCFC1 FBXW5 RPLP2 WDR81 LLGL1 EME2 INHBB KIF20A HAGHL MLST8 NTN4 COL6A1 CD24 CTSW DUSP8 STAC HAPLN3 OR2H2 FOXC1 IQGAP3 ACOT11 SYT17 CXCL1 ARG1 RNPEPL1 ATP8B4 NPDC1 ALDH1A3 PIP MTARC1 WASF1 IFI35 H2BC17 ATG2A ALOX5AP KLHDC8B PRSS1 STAB2 PSAT1 GCSAML SRC DDX39B SYN2 PRL MFSD2A LGR6 TRAPPC6A TELO2 TPX2 SPHK1 FGFBP2 SMIM10 STK32C KCNE1 TSSK6 AKAP12 HES6 CAPN12 CDK18 KBTBD6 CNOT12 CD81 BUB1 SSNA1 LSR NAIP FGD4 HBG2 ANLN APBA2 PKD1 PXYLP1 TCEAL9 MAFK HSPB1 TNFSF9 NEBL THAP7 BOP1 TNFRSF17 ZBED8 NDUFB7 PARP10 AMDHD2 PDE6H SLC5A10 KLC2 AMPH GSDMD TSPAN17 USP36 C12orf60 CD14 CUX2 MAP3K15 AVPR2 DLL4 SLC5A9 IHO1 VSIG4 NDUFS7 GZMM CORO1B ATAD3B TMEM132D ABHD8 ITGA7 PRLR RHPN1 MUC19 RBM38 FKBP8 ARHGAP29 CLUH GJC2 H2AC15 SLC1A3 GUK1 TNFRSF4 RPGRIP1 LRFN4 SLC4A3 SCARF2 PFKL ACBD7 PFKFB2 RASGEF1A EFNB1 GRAP KIF4A IRAK3 KLHL2 NOXO1 RAMP3 IL21R PTGER3 SH2D4A SCRT2 CALHM2 GARIN1B ABHD17A RGS13 CDCA2 NUDT16 IL23A
Column: 43856_2022_83_MOESM6_ESM.xlsx-2nd_3rd-Gene
Caption: Fig. 1. The induction of the OAS1 gene was transient, and levels decreased by ~9**4**  Supplementary Data 4

Genes (689): TRIM6 SIRT5 KBTBD6 PFKFB2 DDX60 MAP3K15 RGL3 NR4A3 RTEL1 KIFC2 RSBN1L ATP13A2 TMEM45A STAB2 EPS8L2 AMN1 TCOF1 NLRC4 RRAGD MLST8 ST6GALNAC3 RNASE2 BICDL1 IL18RAP ACOXL PCP4L1 SLC26A8 SCRG1 KIAA1614 IFIT1 RASSF7 POF1B SIGIRR NKG7 PPL NSG2 DUSP2 SEC14L2 CHPT1 PRL NNMT TMEM204 MS4A2 SEMA7A ABCA3 MID2 ADAMTS13 CELF3 SERPINA9 GZMM BNIPL SPOCK2 CA1 PKDREJ ZNF443 TRPV5 KIF27 IGF1 LTBP3 KL VWCE NSFL1C ASTN2 ZNF438 ZCCHC12 CACNG8 HESX1 TNFRSF17 NQO2 CCDC121 MAOA SH3BP1 LTBP4 ITGB8 CLEC4E MZT2A ZNF354A MSRB2 ARHGEF40 PIAS2 IL21R TM6SF1 PTGIR FCHO2 PLXNA3 AHSP HSD17B4 NPRL3 PACSIN1 TNFSF10 AKAP12 TPPP3 TMEM119 BIN1 INSR SAMD15 PPM1E TEK IRAK3 NELL2 OAS1 ZNG1F CA12 ELOVL3 GRIN2C ARHGAP29 SH3D19 CEBPD PLXNB2 RPLP1 LGALSL ATP5F1D AXIN2 TRAF4 OIT3 MPG TSPAN4 CDK5R1 CAV1 LILRA6 GLDC NFIL3 LACTB2 ASPH MAP2K6 ZNF200 IRF2BPL RIPOR2 PXK PF4V1 OBSCN GDPD3 TPST1 BMX FLNA DHRS9 TMEM273 H2BC5 FKBP8 NR3C2 ZNF230 CFAP54 KLHL13 ATG2A SLC45A3 STPG2 SH3PXD2B GARIN1B SIPA1L3 EEF2 WFDC1 EFNA1 DLL4 RPL18A CCL5 JCHAIN FKBP5 RBFOX3 MX1 GUCY2D SLC25A39 FCER1A C12orf60 THEMIS CEACAM4 KLLN GRAP MACIR CXCL5 GPR141 ATP1A3 C8orf88 RGS16 DAAM2 CFAP58 TMEM169 TNC HBG2 NMNAT2 ABHD17A PSRC1 APBB1 CLVS1 MAPK11 MVD TRIM69 GYPC ZNF763 PLXNA1 BRAT1 H1-3 RUNX3 CCR4 HSPB1 SLCO4C1 VNN1 RGL1 NTRK1 ST6GALNAC2 C1orf162 IRS2 RNF144B SBK1 PMP22 ZDHHC1 GPR146 SH2D4B BBOF1 ACSL1 ZFYVE28 LIME1 TIPE2 PPARG FLT3 ENPP3 ZNF296 TMEM252 C5orf47 TRMT61A STAM2 UBE2C EPSTI1 IFI44L TUFT1 STMN3 ADGRG6 TMC3 TREX2 GPR160 CARMIL2 MAFK RSAD2 GRB10 MTARC1 CEP19 A2M PEMT STARD5 SLC1A3 FAM89A ELOB TSPAN16 HSPA6 ZNF684 CLMP DUSP1 HFE ASB2 IL1R1 VSIG4 UBASH3A MTFMT CPSF1 KBTBD7 PLPP3 C1orf226 FXYD7 SCARF1 BEND7 SAP30 TGFA DAPK2 CPLX3 TELO2 NOTCH4 STRADB FGFRL1 SMPD3 PIP4P2 CELSR2 RNASE6 IHO1 POLD1 HAL FKBPL CASR DCHS1 CC2D2B GNAO1 SLFN12 PNPLA1 P2RY10 CARD6 SMAP2 KLHL8 POLR2L CPXM2 KLHL2 ZDHHC8 DBNDD1 SRGAP3 TLE5 CYSLTR2 CLUH NRBF2 LDHAL6A MXD4 GAPT CKS2 HPD HBD DNTTIP1 SNCA ST3GAL6 SPATA6 HBA1 D2HGDH OOSP1 TAFA2 ZNF331 PRDM5 PAPPA H3C4 GSG1L NAP1L2 H4C4 H1-0 SIRAL1 IFI44 SLC4A1 KIF5C SCRIB PTPRCAP CD81 HECW2 NUDT16 CRISPLD2 RPL28 ADORA2A CMPK2 KCNH2 SH2D3A NSUN7 LLGL2 RESF1 GCSAML CAPN13 ALPK3 NDUFAF1 CLCF1 ALS2CL RORA OR2W3 BCL9L RNF175 CYP1A1 TRAF1 LSR PRRG1 FBXW5 MAB21L3 QNG1 MYLK3 CPA3 ZNF366 EEIG1 JMJD8 NOXRED1 ZXDA GDPD5 RPL36 PKD1 CD4 RASGEF1A LAMB3 USP18 OAS2 DCLK3 USP36 TCF7 DOT1L KCNH7 ZNF486 PDCD1 ETFBKMT JDP2 SLC29A1 RNF126 FLT3LG IKBIP ABCD2 PRSS36 IGLL5 LYVE1 SPPL2B PTGDR2 PECR SOFU1 PAPOLG TAS2R40 CRTAM CYP4F22 LSMEM2 C12orf57 CYP7A1 DUSP4 NDUFB7 OASL EPOR ADAMTS2 LSMEM1 LCK ALAS2 ZBTB10 QPCT LRRN1 EGR2 ITPKC OLAH KLHL25 IFITM5 ARG1 CEACAM7 RNF207 FKBP9 TLE2 CFAP206 TRMT1L MAN1C1 JMY ADGB CD28 TMEM253 SNX27 SIGLEC1 CD163L1 ERLIN1 SNPH THBD BOP1 POLRMT SLC16A10 KNSTRN MYO5C HIVEP3 ZKSCAN7 MBD3 COL9A2 CD163 KRCC1 KIAA0319 SAMD1 LTB SFRP1 HBA2 FOXC1 RND1 DUSP8 CPAMD8 PPFIA3 HDC LRP1 IL18R1 CD6 PLEKHA5 CDKN2B ZFPM1 OR52K1 GUCY2C GSDMC EYS PASK RGS12 SELENBP1 ADGRD1 EPCAM KCTD15 SFTPD UBQLNL MOSPD2 GLI1 E2F3 RNF122 OR2B6 ZBED8 CDKN1C OTOF EIF2AK2 CSGALNACT2 INHBE CCDC78 FGD4 TBC1D19 HEXIM2 FOS GLDN GCNT1 SLC6A8 DGCR6L H4C8 ECHDC3 FOXO3B ARL11 H1-4 DYNLT1 SMARCD3 HIC1 OAS3 TXNIP BIRC3 TDRD7 TDRD9 FAM174B OSBP2 MUC19 SPINK8 SLC5A9 BUB1 NECTIN3 NAIP RIGI KLHDC8B LY6G6C STS ZXDB CLMB SLC25A22 EREG MGST2 TLR10 SLC27A5 BTN1A1 CATIP PXYLP1 EVA1B RNASEL EPB42 SOCS5 DPEP3 ZNF93 INHBB AMPH GPR174 ALOX5AP ANO9 SRGAP1 ZNF608 IFI27 THAP7 FASN LYNX1 INPP4B PLD4 RAI1 B4GALT4 PRAG1 NR1D1 NECAB1 IER3 ANK1 PPAN ARL4C CD7 MRAS RPS15 SSBP4 RPS28 PTGER3 CACNA1A ADM5 FADD CD320 NWD1 C7orf25 PITPNM2 LEP CAMK4 KCNE2 CKLF GATA2 TRAPPC6A SLC22A1 PRR5 GAMT TEKTIP1 PLXNA2 ZFP69B SPNS3 EXO5 S100P ZNF703 C1orf105 CRIP1 KCNE1 ATP6V0E2 FN1 CHMP5 PPP1R16A CARD11 TNFAIP6 RS1 SPATA2L TMIGD3 MYO1B GCNT4 HSD17B13 POLR3E NR1D2 HMGA1 ADGRB1 RMI1 IL1R2 TMEM201 LILRA4 DACH1 SLC22A15 CDC6 WSB1 GGH H4C3 ACBD7 MGARP C10orf105 PIP ITGA3 RAB36 BTNL8 CFAP251 MANSC1 KLF12 HMGB2 CROCC C14orf119 TLR2 GPSM1 NPL SPTLC2 NUDT14 GLRX UBXN2B DPP7 DCBLD2 TIMM13 H4C5 NEURL1 VIPR1 MAK DENND6B PARP3 TNNT3 ANG PRX TMEM81 ZNF396 KATNBL1 TRIM22 H2BC18 ATAD3B RNASE1 RAB3D ZNF613 ALDH1L2 MAN2A2 EXOSC5 SORBS3 SF3A2 PIEZO1 VSIG10L TMEM60 RPGRIP1 TMEM132D ZBED8L PFKL TOB1 RPLP2 KIAA1958 MERTK RNF135 HRH4 CCDC85C SH3RF3 TCN2 CD5 SMIM10 BEST1 IGSF9B SLC2A4RG DRC1 ZNF512B SCN9A WNT5B IFI16 NFE2 NKAPL GADD45A HERC5 MYL4 NHLH1 MYBPC1
Column: 43856_2022_83_MOESM6_ESM.xlsx-1st_3rd-Gene
Caption: Fig. 1. The induction of the OAS1 gene was transient, and levels decreased by ~9**4**  Supplementary Data 4

Genes (71): ECE2 LAMA3 KIF18B ALDH1L2 PKMYT1 POPDC1 BATF2 PYCR1 H1-3 AREG ITM2C CDHR4 IGLL5 DTL GLDC CDC45 SLCO5A1 TSHR BIRC5 TP73 KCNN3 EGR2 CD180 CEP55 FZD2 KIF4A H1-4 SPC25 H4C5 IGF1 IL1B SLC35G3 HOXA5 ESCO2 TNFRSF17 CENPM CAV1 HMMR CRYBB1 MOXD1 DIAPH3 RRM2 DLGAP5 RAPGEF5 LMOD2 CDC20 SERPING1 TROAP MYBL2 NT5DC2 DEPDC1 MKI67 TAMALIN CDC25A SLC6A9 APOL4 PTGES3L CXCL10 CDCA2 JCHAIN H3C6 PGAM4 BUB1 NR4A3 C4orf36 E2F8 NR4A2 GJB6 MZB1 MELK RSAD2
Column: 43856_2022_83_MOESM7_ESM.xlsx-pvalue_0_05_2_fold_change-Gene
Caption: the vaccination (Day 0) and 7 to 10 days later (Day 7–10) (Supplementary Data **5**)  Supplementary Data 5

Paper: PMC9029844 (part 2 of 2)
